Paper: PMC5562912
Source: Rummagene, which extracts columns of genes from supplementary tables. Genes are given as human symbols even where the study used another organism, and not in the table's order.

Column: 41598_2017_Article_6851.nxml--Gene_symbol
Caption: the regulation of the cell cycle and apoptosis are the final arbiters of cell fate**1**  Cell cycle and apoptosis-related genes expression fold change in U87 GBM cells treated with TMZCDKN1A (p21)GADD45ATNFRSF10BTNFSF7CDK4TNFRSF12APCNATNFRSF1BCCNHBNIP3CDC20CUL1BIDTNFRSF1A
Genes (13): BID BNIP3 CCNH CD70 CDC20 CDK4 CUL1 GADD45A PCNA TNFRSF10B TNFRSF12A TNFRSF1A TNFRSF1B
